Gene lists read by software from the paper's tables and supplementary files (Rummagene). Names were converted to human gene symbols, whatever the organism studied; row order is not kept.

Genes (13): C3 CLIC4 DYSF ECSIT ENG FLNA FN1 IFITM3 MCAM MTDH MYOF PSMD11 TSPAN2
Column: ijms-25-01387.nxml-Table_2-Protein

Genes (10): ABAT ARF6 CYFIP1 FLNA FN1 IQGAP1 ITGA1 ITGB1 MYOF STXBP1
Column: ijms-25-01387.nxml-Table_3-Unnamed_0

Genes (6): CD81 HSPD1 ICAM1 SNAP23 TSPAN2 VNN1
Column: ijms-25-01387.nxml-Table_4-Unnamed_0

Genes (9): ABAT ARF6 CYFIP1 FLNA FN1 IQGAP1 ITGB1 MYOF STXBP1
Column: ijms-25-01387.nxml-Table_5-Unnamed_0

Genes (5): CD81 ICAM1 SNAP23 TSPAN2 VNN1
Column: ijms-25-01387.nxml-Table_6-Unnamed_0

Paper: PMC10855735
